Paper: PMC9911692
Source: Rummagene, which extracts columns of genes from supplementary tables. Genes are given as human symbols even where the study used another organism, and not in the table's order.

Column: Table2.XLSX-S1-_genes_t_PANEL2-Gene
Caption: Click here for additional data file
Genes (534): RORC, ACTB, RHOH, TLR3, LMNA, SMARCB1, SMARCD2, TPP2, BCL10, IRGM, SAMHD1, POFUT1, CSF2RB, DOCK2, STX11, CEBPE, HELLS, HPS1, FOXP1, FOXN1, FCN3, RFWD3, POMP, POLA1, MS4A1, MAP3K14, FCHO1, PRF1, VPS45, PMM2, SP110, IL4I1, BRCA1, EXTL3, REL, IL7R, WRAP53, UNG, SLC46A1, SYK, HYOU1, FANCC, PSENEN, POLE2, NOTCH2, C1R, MTHFD1, UNC13D, RFXANK, TG, MASP2, CD40LG, SH3KBP1, RASGRP1, MOGS, IFNGR2, DNAJC21, IFIH1, EPCAM, TMC8, FGF3, TCIRG1, CLPB, TOM1, POLD1, AICDA, IKBKB, PLG, COG6, EPHB4, GRB2, NFKB2, ZAP70, DKC1, GLIS3, DLL1, UNC93B1, ACTG2, INAVA, TRNT1, NFKB1, AP1S3, LYZ, CD3E, NHP2, NLRP12, STAT2, ZBTB24, IL2RB, TNFRSF4, PNP, IL23R, COL3A1, RBCK1, RNASEH2C, USB1, SKIC3, AKT1, FAAP24, C7, IGLL1, LCP2, IL36RN, NRAS, AIRE, JAGN1, C1S, IKZF3, CFHR5, HLA-C, CYBA, PTPRC, HAVCR2, LYST, TGFBR1, TGFB3, PLEC, CFTR, CTPS1, POLE, PSMG2, FCGR2A, DNASE1L3, TBX1, PSMB10, CTC1, ISG15, DNMT1, NFE2L2, CFH, ERCC6L2, CFD, RANBP2, TTC7A, FOXP3, IL10RB, SKIC2, SOCS1, LACC1, NSMCE3, GLB1, CIB1, STAT4, TNFAIP3, WAS, CTSC, IL21R, VPS13B, NOP10, C5, NBN, TAPBP, FASLG, BCL11B, GCH1, CASP10, IRAK4, PGM1, ACP5, PKD1, CD3G, FANCI, RNF31, RAB27A, ARHGEF1, ARID1A, IKBKG, POLR3F, RAD51C, NLRP3, ATM, IRF3, CD79A, NFKBIA, ARPC1B, CR2, FADD, USP18, SLC35C1, CD46, CD55, SAMD9, DNAH5, ARID1B, LPIN2, SERPINA1, TNFRSF13C, BACH2, COPA, HLA-A, HLA-DQA1, CD40, ADAMTS2, IL12RB2, FANCE, PRKCD, PRKDC, PALB2, CORO1B, IRAK1, JAK3, SH3BP2, FPR1, PDE8B, IL2RA, SMARCA2, JAK1, C1QA, APCS, IL6, TGFB2, GATA2, TIRAP, PEPD, IFNGR1, C9, TRIM22, CFHR2, MYD88, MAD2L2, CDKN1B, DSG1, ATP8B1, SPINK5, PTPN22, C2, IL10RA, SMARCAL1, NLRP1, STIM1, COL4A3, TOP2B, GATA3, IL17F, TAP2, IL2RG, F13B, DEF6, PSEN1, EPG5, PSTPIP1, UMOD, SBDS, CARD10, TCF3, FANCL, SRCAP, MAP3K9, PLCG2, CYBC1, TRAF3, CARD9, CFP, GFI1, CLEC7A, ITK, PLOD1, IRF5, CSF3R, NOD2, NTRK1, ACTA1, SEC61A1, UNC119, TET2, FANCA, IFNAR2, ZNF341, CFHR4, SEMA3E, IL6R, LAMC2, RTEL1, CD27, GRHL3, AP3D1, IRF9, SUOX, STAT1, IRF8, FCGR2B, IL6ST, TINF2, RIPK1, BTNL2, LRBA, IRF6, KRAS, CD8A, B3GALT6, LRRC8A, CARD11, KIT, SNX10, RIT1, COL5A2, TICAM1, BTK, MBL2, COL5A1, STAT3, LAT, CD19, ITGB2, RSPH9, RELB, RNASEH2B, AEBP1, EP300, DOCK8, PIK3R1, BLNK, TAP1, C4B, NHEJ1, RNF168, CLCN7, CTLA4, EGFR, IRF2BP2, DNMT3B, TRAPPC11, BLM, PHGDH, ERCC4, ICOSLG, ADAM17, RAD51, MALT1, NCSTN, NR3C1, ORAI1, NLRC4, FANCD2, PRKAR1A, ELN, RRAS2, ADA2, C8A, RAG1, THBD, TNFSF12, DBR1, RAG2, RFXAP, PIK3CD, CCBE1, PTEN, TNPO3, OSTM1, CARMIL2, MSH6, PPARG, SLX4, MAPK1, STAT5B, MSN, TP73, POLD2, PSMB4, SERPING1, G6PD, OAS1, SMARCE1, F5, TNFRSF11A, IGF2R, DCLRE1C, SMARCA4, GINS1, GALC, PMS2, TGFBR2, MCM4, MEFV, C3, PIGA, ATP6AP1, CFHR3, INO80, GSN, FAS, KMT2A, RPSA, LIG1, FANCF, WIPF1, ICOS, SLC7A7, CDCA7, NCF4, ACD, NBAS, BRIP1, TCN2, STK4, USP8, ALPI, LAMTOR2, IRF7, CD59, TNFRSF13B, TREX1, CD3D, TNFSF11, C8G, JAK2, LCK, SRP54, PTPRO, SRP72, HLA-DRB1, FGA, C1QC, B2M, TYK2, IL10, PARN, C4A, RFX5, C1QB, APOL1, CORO1A, FERMT1, HAX1, SLC37A4, MYSM1, IL37, RAC2, POLR3A, STING1, ITCH, TMC6, TGFB1, NFAT5, SMAD3, LIG4, KMT2D, HLA-B, C6, SH2D1A, FERMT3, SLC29A3, CYBB, IL12B, TRAF3IP2, EFL1, APOA1, C8B, IL17RA, PRG4, NHLRC1, IL1RN, STXBP2, TNFRSF1A, CIITA, HMOX1, RNASEH2A, SPPL2A, G6PC3, FANCB, IL12RB1, BRCA2, CD70, CD81, CXCR4, RELA, ADA, SAMD9L, FAT4, PSMB8, NCOR2, RUNX1, CASP8, ADAR, MVK, CSF2RA, ABCB1, FCGR3A, POLR3C, IFNAR1, MET, CHST14, ELANE, XIAP, MAP3K7, WDR1, ESR1, CFB, FMR1, FANCM, DNASE1, CD80, LRRC32, STN1, MYH11, TP63, PLEKHM1, CFI, CARD14, HLA-DQB1, PI4KA, TERT, TNFRSF9, RSPH3, HDAC4, CHD7, CFHR1, NCF2, AP3B1, CD79B, TLL1, IL17RC, IRF4, MAGT1, SLC39A7, CD247, TP53, PGM3, FLNA, TFRC, SLC9A3, NCF1, DNASE2, PSMB9, FBN1, APOE, AK2, IFNG, IKZF1, OTULIN, KDM6A, DSE, IL21

Column: Table2.XLSX-S4-_Variants_vPANEL1_vPANEL2-gene
Caption: Click here for additional data file
Genes (18): WDR1, NLRP1, ADA2, NOD2, NLRP3, POLE2, PSTPIP1, TNFRSF1A, PLCG2, NLRC4, TNFAIP3, MVK, IL1RN, ZAP70, MEFV, BACH2, LPIN2, NLRP12

Column: Table2.XLSX-S6-_Primer-Gene
Caption: Click here for additional data file
Genes (14): RHBDF1, TRIM21, TNFAIP3, IGF2R, CYBB, RIPK1, PSTPIP1, TREX1, ZFPM2, BAHD1, MS4A1, SKIC3, NLRP1, NLRC4
